Gene lists read by software from the paper's tables and supplementary files (Rummagene). Names were converted to human gene symbols, whatever the organism studied; row order is not kept.

Genes (7): GAP43, SYP, MBP, CRHR1, CFP, CNR1, GABRA1
Column: 40478_2025_Article_2029.nxml-Table_2-Gene

Genes (26): NOS2, IL6, CCL2, STAT3, GFAP, CNR1, HSPA9, CFP, TREM2, MBP, GATA3, SOCS1, GABRA1, TMEM119, MAOA, NES, SYP, AQP4, MYRF, NR3C1, FOXP3, NFKB1, GSK3B, NLRP3, GHRH, VCAM1
Column: 40478_2025_Article_2029.nxml-Table_3-Gene

Genes (16): ARG1, MAOA, ICAM1, NOS2, MYRF, MBP, AQP4, GAP43, NR3C2, FOXP3, BDNF, NES, CRHR1, TMEM119, PECAM1, GHRH
Column: 40478_2025_Article_2029.nxml-Table_4-Gene

Genes (34): ICAM1, CRHR1, HSPA9, TNF, ARG1, NR3C2, TREM2, GSK3B, PECAM1, MBP, GHRH, MAOA, VCAM1, NR3C1, CNR1, NLRP3, BDNF, NFKB1, GFAP, FOXP3, AQP4, NES, SYP, GAP43, STAT3, GABRA1, NOS2, SOCS1, IL1B, CCL2, IL6, PLVAP, GATA3, MYRF
Column: 40478_2025_2029_MOESM1_ESM.docx-0-Gene

Paper: PMC12079959
